Paper: PMC10804478
Gene lists read by software from the paper's tables and supplementary files (Rummagene). Names were converted to human gene symbols, whatever the organism studied; row order is not kept.

Column: 12957_2023_3295_MOESM1_ESM.docx-0-Antibody_name
Genes (5): CD274, CD4, CD68, CD8A, LAMP3
